Paper: PMC4821643
Source: Rummagene, which extracts columns of genes from supplementary tables. Genes are given as human symbols even where the study used another organism, and not in the table's order.

Column: supp_jem.20150736_JEM_20150736_S1.docx-0-Gene
Caption: Supplemental Materials
Genes (302): ZNF429 CYB5A ZDHHC14 CGREF1 ZEB1 ACTR3B SERPINB1 SCPEP1 STXBP5L TRIM69 SSH3 KRT6C THSD7A MED13L CBX5 PTGER2 GPR174 GPR84 RXRA TLR6 RASA4 FAM171B FCGR1A IFITM2 C5AR1 TP53BP2 EML5 TIGD2 COIL TRAM1 SH2D4A SESN2 NLRC3 NFE2L3 P2RX7 SLC39A14 CCNA1 ITGAM LDLRAD3 DNM1 PVR TET1 ZNF350 LACTB DACH1 ADGRE2 MS4A7 ITGA6 KLF7 CXCL8 PLPPR3 SLCO4C1 IL13RA1 TSHZ3 RETREG1 SAMD9L ZNF345 MARCHF3 ARMCX6 KLF6 HEG1 GLO1 EXOC6B LYZ RIMKLB CD82 CEP70 CFD CD300A TSPAN14 SGPP1 TSSK3 SMIM10 FSTL5 DBP CYP4V2 BPI PLXNB2 PSTPIP2 ST6GALNAC6 TYROBP ZNF550 TENT5C MYH15 EVI2B SESN3 RBFOX2 ZNF530 HSPA1A TXNIP PARP12 SLC16A3 HK1 CCDC141 FAHD2B IL6R GLIPR1 CD68 KDM7A ZNF551 LYST ZNF680 METRNL WDR17 CR1 PREX1 TNFAIP2 ANXA3 AZU1 QPRT TEX15 TESPA1 BMAL1 JUN ICAM1 FOSL2 CABLES1 ZNF814 TFR2 ME1 AAK1 ZNF260 KITLG CTSG TMBIM1 ARMCX3 TNFAIP3 PCSK6 PTGR1 LILRA2 IGFBP2 TFPI JUP ITGA5 ANPEP GPR27 ADD2 PPP1R26 ZNF613 GALNT3 CSF3R NLRC4 NRP1 CXCL10 CD300C ZNF708 HES1 NFE2 LTA4H NCALD ANKRD22 TESMIN TRIM71 MNDA BNIP3 DSG2 TNFRSF10D DDIT3 ZDHHC23 ZNF721 CD38 CPT1A CD86 PRTN3 PTGER4 AHNAK ZNF714 RCAN3 ZNF385A STAT6 KLF10 ZNF8 ZNF573 FHL3 HVCN1 TNFRSF10B DHRS9 IL5RA NOG SESTD1 PROK2 TM6SF1 BCL6 LTBR HLA-C RNASE6 CD244 SSBP3 PXN ANXA1 CLC CYTH4 TMT1B LMNA IL6ST DDIT4 ZNF611 PLCH1 KBTBD7 GBP2 GBGT1 TBC1D30 LUM TMT1A ZNF790 STAR ZNF850 VCL ELANE PRSS57 LGALS1 CST7 METTL23 HGF ENTPD1 SLC9A7 PTPRJ ZNF431 CCR7 PDE7B ZNF675 IL33R EHBP1L1 RAB27B IFI30 IGLL1 PTGS1 HSPA1B IFITM1 ZNF566 LNP1 MS4A6A APOBEC3F UBE2E3 TSC22D3 KRCC1 TLE4 ACSS2 S100A13 ZNF264 ZNF430 NFATC2 WIPI1 UBL3 TUBA1A UBXN10 ILDR2 EXPH5 ZNF83 XYLT1 SLAMF6 ZNF544 HPCAL1 CLDN12 EMILIN2 APBB1IP GPR65 RETN PLOD1 SLCO3A1 ADGRG5 STEAP3 TMEM14A CSTF2T RAB39A RNFT1 STXBP6 CLEC12A DENND5A APOBEC3G CRIM1 SLC25A6 DNMBP TNF VIM PNRC1 THEMIS2 SLC22A16 SH3BGRL2 RET MS4A3 HPSE FURIN ALDOC FKBP3 ITGAX EPX GGT5 APOBEC3D CEBPA LILRB1 OAS3 MRAP2 P2RY2 TCF4 CMTM7 SASH3 CCL3L3 YME1L1 ANTXR1 ARRB1 SLC2A3

Column: supp_jem.20150736_JEM_20150736_S1.docx-1-Co-cited_TF
Caption: Supplemental Materials
Genes (62): MSC JDP2 MAFG ZNF44 HAVCR2 CEBPB RELB CREB3 SPI1 KLF16 SOX4 TAF4B NFKB1 TCF21 BHLHE40 EGR3 FOSB MYBL1 IKZF2 NKRF GATA1 BHLHE41 PFN1 YY1 KDM2A LTF IRF7 JUN KLF1 MNDA KDM7A CEBPA NFIA KLF12 ARID5B PAX5 ZBTB20 MECOM CALR KLF2 CDCA4 ATF3 BMAL2 ATF7IP IRF1 RUNX1 FOXK1 SP1 CBX1 MYB ZNF84 KLF8 CEBPE ATF2 PML RUNX1T1 TSC22D3 ELF3 STAT1 ENO1 CIC GATA2
